Gene lists read by software from the paper's tables and supplementary files (Rummagene). Names were converted to human gene symbols, whatever the organism studied; row order is not kept.

Genes (10): PTGER4 GPR65 ADORA2A TACR2 MC2R ADRB1 GPBAR1 SCTR VIPR1 GIPR
Column: jci-134-182325-s009.xlsx-Suppl_Fig_8A-Human_K_cells

Paper: PMC11649064
